Source: Rummagene, which extracts columns of genes from supplementary tables. Genes are given as human symbols even where the study used another organism, and not in the table's order.

Genes (13): CPQ, DNAH14, MAN2A1, NADK2, NDST3, NEIL3, NLGN4X, RTN4, SHOC2, SRBD1, TASP1, TFEC, ZNF33B
Column: fonc-11-703461.nxml--Host_gene_name_Protein-coding
Caption: which 18 circRNAs were most pan-cancer tissues-enriched and were derived from protein-coding host genes (**Table 2**)  Pan-cancer tissue-enriched circRNAs derived from protein-coding genesDNAH14SHOC2ZNF33BSRBD1RTN4TASP1NDST3NEIL3MAN2A1NADK2TFECCPQNLGN4X

Genes (53): APBB1IP, ARL5B, ARPP21, ASH2L, BCL2L13, BRWD1, CCAR1, CCNE2, CD3G, CD96, CDK4, CEACAM5, CHMP3, CNOT6, DDX5, DNAH14, DNTT, EPHB6, ERAP2, FAU, FGFR3, GATM, GNAQ, GPAM, GPC3, GPS2, ITGAE, JAK3, LCP2, LLGL2, MED12L, MND1, NDST3, NF1, PEX5L, PGM2L1, PRKCQ, RGPD2, RNF103-CHMP3, RNF130, RPS23, SACK1B, SLC6A3, SLIT1, SP100, SPP1, SSBP2, SV2C, TASP1, TFRC, TNRC6C, TTC13, ZFR
Column: Table_1.xlsx-Table_S2-Host_gene_name_Protein-coding
Caption: with ambiguous information regarding tissue types, 265 pan-cancer and 319 pan-normal tissues were included (**Additional file Table S1**)  Click here for additional data file

Paper: PMC8479194
